Paper: PMC10770614
Gene lists read by software from the paper's tables and supplementary files (Rummagene). Names were converted to human gene symbols, whatever the organism studied; row order is not kept.

Column: mmc1.docx-0-Gene
Caption: Supplemental Data
Genes (18): COX5B, HK2, PDK4, ATP5MC2, RPLP0, ABCG1, UQCRB, ATP5F1B, ANGPTL4, SDHB, GAPDH, CPT1B, CD36, NDUFA8, ACADM, ABCA1, PPARGC1A, SCARB1
